Paper: PMC9917909
Source: Rummagene, which extracts columns of genes from supplementary tables. Genes are given as human symbols even where the study used another organism, and not in the table's order.

Column: ijms-24-02882.nxml--Unnamed_1
Caption: were no significant differences in gene expression levels for corneal stromal cell marker genes (**Table 5**)  Expression levels of known marker genes for stromal and corneal endothelial cells following differential organ culture in either 2%HPL or 2%FBS for 25 daysStromaLUMALDH3A1ALDH1A1COL3A1KERATHY1ACTA2TNCEndotheliumPTGDSAQP1ATP1A1SLC4A11COL8A2CDH2SLC4A4TJP1ENO2VDAC2VDAC3CLCN3F11RCLCN2
Genes (34): ANGPTL4, ANXA9, B3GALT1, C5orf46, CBL, CEACAM7, CST1, DCC, DCX, ESM1, ETNPPL, FNDC1, FSTL4, GALNT16, GFRA2, GJA4, HMOX1, LCN12, LEFTY2, LPXN, LYPD2, NEURL1B, PCDH19, PDK4, PIGR, PLIN2, PPP2R3B, PTX3, RANBP3L, S1PR5, SLURP1, SYSRN, TFPI2, TTC23L

Column: ijms-24-02882.nxml--Gene_Name
Genes (22): ACTA2, ALDH1A1, ALDH3A1, AQP1, ATP1A1, CDH2, CLCN2, CLCN3, COL3A1, COL8A2, ENO2, F11R, KERA, LUM, PTGDS, SLC4A11, SLC4A4, THY1, TJP1, TNC, VDAC2, VDAC3
